Paper: PMC6386638
Gene lists read by software from the paper's tables and supplementary files (Rummagene). Names were converted to human gene symbols, whatever the organism studied; row order is not kept.

Column: main.nxml--Gene
Caption: cohort includes the first instances of the prenatal identification of mutations in several genes (**table 2**)  Genes identified by the PAGE clinical review panel that had diagnostic variants without previous prenatal phenotype descriptionsANKRD11ARCN1CCDC103COQ9MYCNNR2F2TAB2TUBBZC4H2
Genes (40): RAPSN, COL1A1, DNAAF19, GBA1, ZC4H2, NRAS, NALCN, NIPBL, B3GLCT, TFAP2A, PIK3CA, KMT2D, PTPN11, MID1, CDKN1C, CHD7, COQ9, FGFR3, SOS1, BRAF, PIEZO1, MYCN, TUBB, SF3B4, NR2F2, EVC2, RIT1, RAB23, ARCN1, DNAH11, TAB2, RYR1, EPHB4, DYNC2H1, TCTN2, SOX9, GATA4, FLNB, ANKRD11, CHRNG

Column: main.nxml--Unnamed_0
Genes (9): ARCN1, DNAAF19, ZC4H2, MYCN, COQ9, NR2F2, TUBB, TAB2, ANKRD11
